Gene lists read by software from the paper's tables and supplementary files (Rummagene). Names were converted to human gene symbols, whatever the organism studied; row order is not kept.

Genes (16): COL11A1, COL1A1, COL1A2, FAP, FOXF1, MMP1, MMP13, MMP14, MMP19, MMP2, P4HA1, P4HA2, P4HB, PDPN, TNC, ZEB1
Column: fcell-11-1240159.nxml--Genes_expected_to_show_increased_expression_in_CAFs
Caption: seen with flow cytometry (except CD29 for fibroblasts co-cultured with EVs from SCC-25 cells) (**Table 1**)  Differential expression analysis of CAF associated genes and whether genes where upregulated (p < 0.05) (gain) or downregulated (p < 0.05) (loss) or not (−) (see heading Affect), p-value, and relative fold change compared to PBS control (heading FC (log2)) in treatment groups with TGFβ or EVs compared to PBS. No upregulation in any treatment groups for the following genes: VIM, ACTA2, S100A4, NG2, FN1, MFAP5, ASPN, OGN, and SPARC. No downregulation in any treatment groups for the following gene: CD36CAF associated geneAffectFAPPDPNITGB1 (CD29)PDGFRβCOL1A1COL1A2P4HA1P4HA2P4HBTNCCOL11A1ZEB1MCT4MMP1MMP2MMP13MMP14MMP19FOXF1

Genes (44): BDNF, CCL1, CCL13, CCL17, CCL2, CCL20, CCL5, CCL7, CCL8, CXCL10, CXCL13, CXCL5, CXCL9, EGF, FGF4, FGF6, FGF7, FGF9, GDNF, HGF, IFNG, IGFBP1, IGFBP3, IGFBP4, IL10, IL13, IL15, IL2, IL3, IL4, IL5, IL6, IL7, KITLG, LIF, LTA, MIF, NTF3, NTF4, PIGF, TIMP1, TNFSF14, TPO, VEGFA
Column: Table2.XLSX-Ab_Array_Data-Unnamed_0
Caption: Click here for additional data file

Paper: PMC10513103
